Source: Rummagene, which extracts columns of genes from supplementary tables. Genes are given as human symbols even where the study used another organism, and not in the table's order.

Genes (7): CD1B, CLDN1, COL1A2, IL10, IL18, NR3C2, TBP
Column: fimmu-08-01131.nxml--Gene_name
Caption: the genes that encode cytokines, TJ proteins and IECs markers are provided in Tables **1**  Human primers sequencesIL-10MRCD1BOCLDNTBPCLDN1CADH1ZO1COL1A2IL-8IL-18CHR (CHGA Exon-IV)

Paper: PMC5599789
